Gene lists read by software from the paper's tables and supplementary files (Rummagene). Names were converted to human gene symbols, whatever the organism studied; row order is not kept.

Genes (31): SLC27A5 ACSL1 ARG1 TM6SF2 MTTP CERS2 CYBB CXCL5 COL2A1 CD36 CCL2 SLC27A1 NLRP3 CXCL3 ACOX1 COL3A1 PNPLA3 SPTLC2 SREBF1 FASN SGMS1 CYP7A1 APOE HMGCR ASAH1 ACER2 MRC1 APOB CXCL1 COL1A1 CYBA
Column: JCTH-13-809.nxml-Table_1-Gene_name

Paper: PMC12515609
